Paper: PMC4574724
Source: Rummagene, which extracts columns of genes from supplementary tables. Genes are given as human symbols even where the study used another organism, and not in the table's order.

Column: 13567_2015_Article_224.nxml--Unnamed_0
Genes (19): GATD3 TAP1 TGM4 ITGB2 HPX STAT1 IL17A MPEG1 IL22 MMP7 ACOD1 IFIT5 HCLS1 EPSTI1 STAT3 LYG2 PTGDS SERPINB10 C3
